Paper: PMC6642525
Source: Rummagene, which extracts columns of genes from supplementary tables. Genes are given as human symbols even where the study used another organism, and not in the table's order.

Column: 13046_2019_1314_MOESM2_ESM.docx-0-189_common_elements_in_RNA-seq_and_Proteomics
Caption: RNAs were plotted (Fig. 3c). After combining the results of 964 identified proteins and 3**2**  Table S1. Overlapped parts in Venn diagram among RNA-seq, Proteomics and PubMed. (DOCX 17 kb)
Genes (186): ACTA2 ACTN4 ACTR3C AGRN ANXA11 ANXA3 APRT ATP1A1 ATP1B1 ATP6V1A ATXN10 BMP4 BZW1 CARMIL1 CD14 CD82 CD9 CDH1 CEMIP CILP2 CKAP4 CLDN4 CLU CNN2 CROCC CTNND1 CUL4B CXCL1 CXCL2 CXCL3 CXCL5 CYB5B DAG1 DDX3Y DKK1 DLG1 DNAJB11 DNPEP DPP8 DPYSL2 DPYSL3 DSP EEF1A2 EGFR EIF3C EIF3CL EIF3J EIF4A2 EIF4G2 EPCAM EPN3 EPS8L2 ERBB2 ERO1B ETFB F11R F3 FAT1 FBXO2 FDPS FGFBP1 FGFRL1 G6PD GANAB GAS6 GCA GNAI1 GNAL GRHPR GSN H1-2 H2BC11 H2BC12 H2BC15 H2BC17 H2BC5 HBB HFE HLA-A HLA-B HLA-G HMGB3 HSP90B1 HSPH1 ICAM1 IGFBP4 IK ITGA3 ITGA6 ITGAV ITGB4 JUP KIF27 KLK10 KRT15 KRT18 KRT19 KRT8 KTN1 LAMC2 LCN2 LGALS3 LGALS3BP LLGL2 LMAN1 LMNA LMNB1 LRRC1 LSR MARVELD3 MATN2 MBD5 MBP MFGE8 MYH10 MYH14 MYO1B MYO6 MYOF NAV1 NDUFB10 NEBL NECTIN2 NOTUM NPIPB15 NPIPB6 NPNT NQO1 NUMA1 PARVA PCBP2 PCSK9 PDIA4 PGAM2 PGM1 PKLR PLAT PLAU PLXNB2 PPCS PRSS8 PTBP3 PTK7 PTMA QPCT QSOX1 RAB5B RAB6B RACGAP1 RBM14-RBM4 RCC2 RCN1 RDX RNPEP RPN1 S100A10 S100A14 SERINC5 SERPINB9 SFN SLC12A2 SLC2A1 SLC44A2 SMPDL3B SPINT1 ST14 SYNCRIP TACSTD2 TES TGFB2 THBS1 TIMP2 TINAGL1 TMED7-TICAM2 TSPAN5 TSPAN6 TUBA1B TUBA4A TUBB3 TUBB6 TWSG1 UBA2 UGDH ULBP1 VCL VPS35

Column: 13046_2019_Article_1314.nxml--Name
Caption: blocked with 5% skim milk (BD Biosciences, USA) dissolved in 0.1% Tris-buffered saline with Tween-**2**  Primary antibody listALIXCaspase-9Caspase-3CD63CD9GAPDHGSTP1LaminB1p-STAT3 (Tyr705)STAT3TBPTSG101β-actin
Genes (8): CD63 CD9 GAPDH GSTP1 PDCD6IP STAT3 TBP TSG101
